Paper: PMC6395771
Gene lists read by software from the paper's tables and supplementary files (Rummagene). Names were converted to human gene symbols, whatever the organism studied; row order is not kept.

Column: 41598_2019_38965_MOESM4_ESM.xlsx-Supplementary_Table5-Unnamed_1
Caption: Differential expression analysis with adjusted p ≤ 0.0**5**  Table S5
Genes (137): ALAS2 ANKRD37 AP1S1 ARC ARL4D ATF3 ATOH8 B3GNT5 BCAS1 BHLHE40 BTG2 C5AR1 C7 CA12 CACNA1H CACNB2 CALB1 CCDC78 CCDC85B CCDC88C CCN1 CCNL1 CD69 CDKN2D CEP170B CH25H CHCHD10 CHRDL1 CHRM5 CHRNA3 CNTN3 COL26A1 CPLX1 CPLX2 CSRNP1 DACT2 DCHS2 DDN DDTL DIO2 DNAJB1 DUSP1 DUSP4 EGR1 EGR2 ETV1 FBLN2 FBXL16 FLT4 FMO2 FOS FOSB GFAP GPR183 HBA1 HBA2 HBB HELZ2 HES1 HIPK2 HLA-DRA HMCES HMGA1 HPCA HSPA1A HSPA1B HSPA6 ICAM5 IDNK IER2 IRF2BPL ISG15 JUN JUNB JUND KCNH2 KCNJ4 KLF16 KLF4 LINGO3 LZTS1 MCOLN3 MPO MTNR1B NCDN NECAB2 NGEF NID1 NOS1 NOTCH3 NPAS4 NPIPA5 NPTX2 NR4A1 NR4A3 NRARP NRGN PAIP2B PALMD PCSK1N PPP1R15A PPP1R1A PPP1R1B PPP1R3C PRKCG PTPRN PTPRN2 RGS14 RPH3A SAT1 SCN4B SERPINH1 SH3RF2 SLC25A22 SLC25A25 SLC2A3 SLC32A1 SLC6A17 SLCO2A1 SLITRK5 SLITRK6 SMN2 SMOC2 STAB1 SYNPR SYT2 TAMALIN THEMIS2 TLNRD1 TMEM26 TMPRSS5 TP53INP2 TTR UNC13C UNC5A VGF ZFP36L2

Column: 41598_2019_38965_MOESM4_ESM.xlsx-Supplementary_Table5-Unnamed_2
Caption: Differential expression analysis with adjusted p ≤ 0.0**5**  Table S5
Genes (141): ALAS2 ANKRD37 AP1S1 ARC ARL4D ATF3 ATOH8 B3GNT5 BCAS1 BHLHE40 BTG2 C5AR1 C7 CA12 CACNA1H CACNB2 CALB1 CCDC78 CCDC85B CCDC88C CCN1 CCNL1 CD69 CDKN2D CEP170B CH25H CHCHD10 CHRDL1 CHRM5 CHRNA3 CNTN3 COL26A1 CPLX1 CPLX2 CSRNP1 DACT2 DCHS2 DDN DDTL DIO2 DNAJB1 DUSP1 DUSP4 EGR1 EGR2 ETV1 FBLN2 FBXL16 FLT4 FMO2 FOS FOSB GFAP GPR183 HBA1 HBA2 HBB HELZ2 HES1 HIPK2 HLA-DRA HMCES HMGA1 HPCA HSPA1A HSPA1B HSPA6 ICAM5 IDNK IER2 IRF2BPL ISG15 JUN JUNB JUND KCNH2 KCNJ4 KLF16 KLF4 LINGO3 LOC102724428 LZTS1 MARCHF4 MCOLN3 MPO MTNR1B NCDN NECAB2 NGEF NID1 NOS1 NOTCH3 NPAS4 NPIPA5 NPTX2 NR4A1 NR4A3 NRARP NRGN PAIP2B PALMD PCSK1N PLPPR3 PPP1R15A PPP1R1A PPP1R1B PPP1R3C PRKCG PTPRN PTPRN2 RGS14 RPH3A SAT1 SCN4B SERPINH1 SH3RF2 SLC25A22 SLC25A25 SLC2A3 SLC32A1 SLC6A17 SLCO2A1 SLITRK5 SLITRK6 SMIM10L2A SMN2 SMOC2 STAB1 SYNPR SYT2 TAMALIN THEMIS2 TLNRD1 TMEM26 TMPRSS5 TP53INP2 TTR UNC13C UNC5A VGF ZFP36L2

Column: 41598_2019_38965_MOESM3_ESM.xlsx-Supplementary_TableS4-Unnamed_1; 41598_2019_38965_MOESM3_ESM.xlsx-Supplementary_TableS4-Unnamed_2
Caption: Table S4
Genes (152): ABCC3 ABCG4 ACHE ADGRV1 ANGPT2 ANKRD34C ANKRD66 ANXA1 ARHGAP36 ATP6V1A ATP8A2 B4GALT6 BCAT1 BCL11A BEX5 CALB2 CARTPT CCDC190 CDH7 CEMIP CHAT CHRM2 CHRNA7 CISD1 CLEC5A CLMP COL25A1 CRLF1 CSRNP3 CTXN3 CYP4F12 DACH2 DCLK1 DOK6 EIF5A2 ELAVL2 ELAVL4 ENPP6 EPHA5 FADS6 FAXC FREM3 FSTL5 GABRA1 GABRB2 GABRG2 GAD1 GAD2 GALR1 GGH GLRA3 GPR17 GPRIN2 GUCY1B1 HAPLN1 HBB HLA-DQA1 HLA-DQB1 HS6ST3 HSPA4L IGFBP3 IL7R INA INPP5F IQSEC3 KCNH7 KIT KLHL1 LANCL3 LRRC55 LSM11 LURAP1L LUZP2 LYPD6 MAP3K9 MAP7D2 MAP9 MAPK15 MINAR1 MLLT11 MORN4 MPPED2 MYO5C MYOZ3 NAP1L3 NAP1L5 NAPB NCALD NEFL NEXMIF NPAS4 NPNT NRIP3 NRSN1 NSG1 NTS NXPH2 PAK3 PARM1 PCDH12 PIP5K1B PLCXD3 PPM1E PPTC7 PRDM8 PRKAA2 PRKAR2B RAB27B RAB3B RAB3C RASGEF1C REEP1 RELN RET RGPD4 RGS17 RIMKLA RPE65 RXRG SCG2 SCN7A SGTB SLC2A13 SLC36A4 SLC47A2 SLC5A7 SLITRK4 SNCG SNX10 SPHKAP SRRM4 STAC STMN2 STXBP6 SULT4A1 SYT10 SYT4 TACR1 TENT5C TMEM196 TMEM35A TMPRSS5 TOGARAM2 TRPM3 TSPAN12 TTC39B UBASH3B VAT1L VWA3A XK ZNF385D ZNF804A

Column: 41598_2019_38965_MOESM8_ESM.xlsx-3-PT_lightgreen_wgcna_hubs-Table_S11_WGCNA_module_to_putamen_PT_n_522_genes
Caption: of the least preserved modules of each striatum region are available in Supplementary Table **11**  Table S11
Genes (333): AASS ABCA13 ABCC8 ABCG8 ABHD3 ACKR3 ACOX1 ADCK1 ADCY5 ADGRG6 ADH1B ADI1 AJAP1 AKAP3 ALDH1A2 ANKRD34A ANKRD63 ANKZF1 ANO10 AP3B2 APBB2 ARID2 ASPH ATAD2B ATOH8 ATP6V0E1 AZU1 B4GALNT1 B4GALT3 BAZ1A BCL11A BCLAF1P2 BMPER BNIP2 C11orf65 C15orf62 C18orf54 C1orf198 C2CD2L C6orf136 C8G CABIN1 CACNA1I CACNA2D4 CACNB1 CALCOCO1 CALHM5 CAMK2B CATSPER1 CBFB CBS CCNI2 CDH15 CDK10 CDK5RAP1 CELF5 CFAP65 CFAP74 CHAC1 CHD1 CHRM1 CHRNB2 CLASP1 CLNK CNEP1R1 CNGA1 CNNM1 CNTN1 CNTN3 CNTNAP1 CORO1C CORO2B COX15 CPNE3 CPNE6 CPT1C CRKL CSMD2 CSTB CTNNAL1 CUL9 CYP19A1 CYP39A1 DBN1 DCP1B DDX3X DGCR6L DHRS4L2 DMKN DNAH9 DNAI1 DPF1 DSG3 DXO E2F4 EFHC1 EHHADH EPHB6 ESPL1 ETNPPL EVI5 EXOC7 FAM107A FAM180A FAM78B FBXO40 FCGR3B FERMT2 FGFR2 FYN GCFC2 GDF15 GGA3 GGCX GLIS1 GNA13 GOLM2 GOLPH3 GPR179 GSG1L GVQW3 GZF1 HADHA HCN3 HECA HINFP HINT3 HMGB3 HOXB7 HSD17B10 IFT122 IFT172 IGHMBP2 IGSF5 IKZF5 IQSEC1 ITGAV ITGB1 KCTD20 KCTD3 KIAA0753 KIF12 KIF27 KIF9 KLC2 KLC3 KLF13 KLF15 LCA5 LGR6 LIG1 LPCAT4 LRRC27 LRRC58 LRRC73 LSM14A LYG1 LYPLA1 LZTS1 MADD MAN2B2 MANEAL MAP1LC3B MAPK8IP1 MAST3 MATK MATN3 MBNL3 ME1 MECP2 MED13 MEF2D MGME1 MIEF1 MKLN1 MLST8 MN1 MRPS2 MTM1 MTUS1 NDP NDRG1 NEDD1 NEO1 NGEF NGLY1 NOL6 NOXO1 NPAS1 NPAS2 NR1I3 NUBPL NUDT19 NUMBL NUP43 ODC1 OPRL1 OTOF P2RY14 PABPC1L PACSIN1 PANK4 PAPSS2 PARP4 PDCL PDE2A PDK4 PELP1 PFAS PFN4 PHACTR1 PHF24 PITPNM3 PLIN3 POMGNT1 POU5F1 PPEF1 PPFIA4 PPM1M PPP1R13B PPP1R15B PPP2R2D PRCC PRDM10 PREB PRKD3 PRRG3 PSAT1 PTAR1 PTGIS PTOV1 PUS1 QKI RAB32 RAD54L RAP1B RAP1GAP2 RASGRP2 RASSF4 REEP3 REPS1 RHOA RHOBTB3 RIPK2 RIT1 RMDN3 RNF148 RNF185 RO60 RP2 RPH3A RPRD1B RPRD2 RPUSD3 RTL5 RUSC2 S100PBP SCAF11 SDR42E1 SEPTIN2 SETD7 SEZ6 SIX1 SIX4 SLC10A6 SLC14A1 SLC25A20 SLC35F5 SLC4A3 SLC5A12 SLC6A7 SLC9B1 SMARCD1 SMC5 SMOX SNCAIP SNX13 SNX32 SNX7 SPRED1 SS18 STK25 STK3 STK36 STRADB SULT1C4 SYPL1 SYT13 TBX6 TCF15 TCOF1 TEX14 TINF2 TM4SF1 TMED5 TMEM158 TMEM215 TMEM38A TMEM41B TMEM59L TNN TNPO1 TP53BP2 TRAIP TRIM46 TRMT10A TRPM8 TYW5 UBXN7 UEVLD USP3 VCAN VPS26B VPS54 VWDE WDR5 XPO4 XPOT ZBTB10 ZBTB40 ZBTB41 ZER1 ZMYM3 ZMYND19 ZNF157 ZNF22 ZNF486 ZNF572 ZNF623 ZNF681 ZNF728 ZNF774 ZNF777

Column: 41598_2019_38965_MOESM8_ESM.xlsx-3-PT_lightgreen_wgcna_hubs-Unnamed_1
Caption: of the least preserved modules of each striatum region are available in Supplementary Table **11**  Table S11
Genes (329): AASS ABCA13 ABCC8 ABCG8 ABHD3 ACKR3 ACOX1 ADCK1 ADCY5 ADGRG6 ADH1B ADI1 AJAP1 AKAP3 ALDH1A2 ANKRD34A ANKRD63 ANKZF1 ANO10 AP3B2 APBB2 ARID2 ASPH ATAD2B ATOH8 ATP6V0E1 AZU1 B4GALNT1 B4GALT3 BAZ1A BCL11A BMPER BNIP2 C11orf65 C15orf62 C18orf54 C1orf198 C2CD2L C6orf136 C8G CABIN1 CACNA1I CACNA2D4 CACNB1 CALCOCO1 CALHM5 CAMK2B CATSPER1 CBFB CBS CCNI2 CDH15 CDK10 CDK5RAP1 CELF5 CFAP65 CFAP74 CHAC1 CHD1 CHRM1 CHRNB2 CLASP1 CLNK CNEP1R1 CNGA1 CNNM1 CNTN1 CNTN3 CNTNAP1 CORO1C CORO2B COX15 CPNE3 CPNE6 CPT1C CRKL CSMD2 CSTB CTNNAL1 CUL9 CYP19A1 CYP39A1 DBN1 DCP1B DDX3X DGCR6L DHRS4L2 DMKN DNAH9 DNAI1 DPF1 DSG3 DXO E2F4 EFHC1 EHHADH EPHB6 ESPL1 ETNPPL EVI5 EXOC7 FAM107A FAM180A FAM78B FBXO40 FCGR3B FERMT2 FGFR2 FYN GCFC2 GDF15 GGA3 GGCX GLIS1 GNA13 GOLM2 GOLPH3 GPR179 GSG1L GZF1 HADHA HCN3 HECA HINFP HINT3 HMGB3 HOXB7 HSD17B10 IFT122 IFT172 IGHMBP2 IGSF5 IKZF5 IQSEC1 ITGAV ITGB1 KCTD20 KCTD3 KIAA0753 KIF12 KIF27 KIF9 KLC2 KLC3 KLF13 KLF15 LCA5 LGR6 LIG1 LPCAT4 LRRC27 LRRC58 LRRC73 LSM14A LYG1 LYPLA1 LZTS1 MADD MAN2B2 MANEAL MAP1LC3B MAPK8IP1 MAST3 MATK MATN3 MBNL3 ME1 MECP2 MED13 MEF2D MGME1 MIEF1 MKLN1 MLST8 MN1 MRPS2 MTM1 MTUS1 NDP NDRG1 NEDD1 NEO1 NGEF NGLY1 NOL6 NOXO1 NPAS1 NPAS2 NR1I3 NUBPL NUDT19 NUMBL NUP43 ODC1 OPRL1 OTOF P2RY14 PABPC1L PACSIN1 PANK4 PAPSS2 PARP4 PDCL PDE2A PDK4 PELP1 PFAS PFN4 PHACTR1 PITPNM3 PLIN3 POMGNT1 POU5F1 PPEF1 PPFIA4 PPM1M PPP1R13B PPP1R15B PPP2R2D PRCC PRDM10 PREB PRKD3 PRRG3 PSAT1 PTAR1 PTGIS PTOV1 PUS1 QKI RAB32 RAD54L RAP1B RAP1GAP2 RASGRP2 RASSF4 REEP3 REPS1 RHOA RHOBTB3 RIPK2 RIT1 RMDN3 RNF148 RNF185 RO60 RP2 RPH3A RPRD1B RPRD2 RPUSD3 RTL5 RUSC2 S100PBP SCAF11 SDR42E1 SETD7 SEZ6 SIX1 SIX4 SLC10A6 SLC14A1 SLC25A20 SLC35F5 SLC4A3 SLC5A12 SLC6A7 SLC9B1 SMARCD1 SMC5 SMOX SNCAIP SNX13 SNX32 SNX7 SPRED1 SS18 STK25 STK3 STK36 STRADB SULT1C4 SYPL1 SYT13 TBX6 TCF15 TCOF1 TEX14 TINF2 TM4SF1 TMED5 TMEM158 TMEM215 TMEM38A TMEM41B TMEM59L TNN TNPO1 TP53BP2 TRAIP TRIM46 TRMT10A TRPM8 TYW5 UBXN7 UEVLD USP3 VCAN VPS26B VPS54 VWDE WDR5 XPO4 XPOT ZBTB10 ZBTB40 ZBTB41 ZER1 ZMYM3 ZMYND19 ZNF157 ZNF22 ZNF486 ZNF572 ZNF623 ZNF681 ZNF728 ZNF774 ZNF777

Column: 41598_2019_38965_MOESM7_ESM.xlsx-Table_overlap_bancos-Table_S8_Enrichment_analysis_of_DEGs_to_WGCNA_results_Tourette_Syndrome_CNVs_exome_GWAS_and_mset_to_bulk_tissue_Lein_2017
Caption: genomic OCD studies, we performed enrichment analysis using data from published GWAS4,5, exome9 and CNVs**8**  Table S8
Genes (632): AASS AATF ABCA2 ABCC3 ABCC4 ABCC8 ABCG8 ACKR3 ACSL5 ACVRL1 ADCY7 ADH1B AGAP2 AGL AHR ALAS2 ALDH1A2 ALG2 ALOX15B ANGPT2 ANKRD22 ANKRD34A ANKRD66 ANXA1 ANXA2 APLNR APOL1 APOL4 AQP5 ARC ARHGAP15 ARHGAP25 ARHGAP30 ARHGAP36 ARHGDIB ARL4D ASPA ASPHD1 ATF3 ATOH8 ATP10B ATP8B4 AZU1 B2M BCAS1 BCL11A BCL2A1 BEGAIN BEND6 BLNK BMP4 BSN BTBD17 BTG2 BTK C11orf65 C16orf54 C1QB C1orf87 C2CD4B C3 C3AR1 C4B C5AR1 C8G CA10 CA11 CA12 CACNA1I CACNA2D4 CACNG3 CADM2 CADPS2 CALB1 CALB2 CALD1 CALHM5 CAMK2A CAMK2B CAMK2N2 CARTPT CASP4 CASQ2 CBS CCDC190 CCL5 CCN3 CCR2 CCR5 CD300A CD300LG CD33 CD44 CD53 CD69 CD74 CD96 CDH1 CDH5 CDK18 CDK5R2 CDKL1 CDKN2D CEBPA CELF3 CELF5 CEP55 CFAP65 CFH CFI CH25H CHAT CHI3L1 CHRDL1 CHRM1 CHRM2 CHRM5 CHRNB2 CHST1 CISD1 CLDN19 CLDN4 CLEC5A CLIP2 CLMP CMTM8 CNIH2 CNNM1 CNR1 COBLL1 COL20A1 COL9A2 COX15 CP CPLX1 CPLX2 CPNE6 CR1 CRKL CRLF3 CSF1 CSRNP3 CSTA CTNNA3 CTSC CTXN3 CUX2 CX3CR1 CYBA CYBB CYFIP1 CYP19A1 CYP2E1 CYP39A1 CYP4F12 CYTH4 DACT2 DAPP1 DAW1 DBP DCHS2 DCP1B DCX DDN DENND2D DENND3 DGCR6L DIO2 DKK1 DKK2 DLG2 DLGAP5 DMKN DNAH9 DNAI1 DNMBP DOCK2 DOCK8 DTX3L DUSP1 EBI3 ECHDC3 EDN1 EEF1A2 EFHC1 EHD2 EHHADH ELAVL2 ELAVL4 ELOVL2 ENKUR ENPP6 EPHA5 EPHB1 ERG EXO1 F13A1 FA2H FABP3 FABP4 FAM107A FAM111B FAM20A FCGBP FCGR1A FCGR3A FCGR3B FERMT3 FGD2 FGFR2 FGR FIBCD1 FLI1 FLT4 FOS FOSB FOXD1 FOXO6 FSTL5 FZD2 FZD6 GABRA1 GABRB2 GABRD GABRG2 GAD1 GAD2 GAL3ST4 GBP5 GDF15 GDF5 GFAP GGT5 GIMAP2 GIMAP4 GJA3 GJA5 GLI1 GMPR GNGT1 GPNMB GPR17 GPR179 GPR183 GPR65 GPSM2 GSG1L GTF2I GUCY1B1 HACD4 HAMP HAPLN1 HAPLN3 HBA1 HBA2 HBB HBQ1 HCK HCLS1 HCN3 HDC HELZ2 HES1 HFE HIRIP3 HK3 HLA-DOA HLA-DPA1 HLA-DQA1 HLA-DQB1 HLA-DRA HMOX1 HPCA HPS3 HSPA6 HTR6 ICAM1 ICAM5 IDO2 IER2 IFI16 IFNGR1 IGFBP2 IGFBP3 IKZF5 IL13RA1 IL18 IL1R1 IL6R IL7R INA INSRR IQSEC3 IRF5 IRF8 ISG15 ITGAL ITGAM ITGAV ITPKA ITPRIPL1 JAM2 KCNE3 KCNH2 KCNH3 KCNH4 KCNJ4 KCNK6 KCNK7 KCNQ2 KCNQ3 KIAA0040 KIF27 KIF9 KIFC2 KIT KLC3 KLF15 KLF4 KLHL1 KLK10 KNDC1 KNL1 LAP3 LAT2 LCP1 LCP2 LGALS3 LGR6 LHFPL2 LIPA LMAN2L LMO2 LPAR5 LPCAT4 LRRC55 LTB LY86 LY9 LY96 LYL1 LYN LYZ MAFB MAOB MAP1LC3C MAP3K9 MAP9 MAPK15 MARCHF11 MARCHF4 MATK MATN3 MCUB MFNG MGAT5B MGP MGST1 MILR1 MINAR1 MKI67 MLANA MLXIPL MN1 MNS1 MOBP MPI MPZL2 MRGPRX3 MS4A6A MUC4 MYL11 MYO1F NAIP NAPB NCF4 NEFL NEURL3 NEXMIF NGEF NIBAN1 NLRC5 NMI NNAT NOS1 NOSTRIN NPAS2 NPAS4 NPL NR4A1 NR4A3 NRARP NRGN NRIP3 NRSN1 NSG1 NTRK2 NTS NUDCD2 NXPH2 OPRL1 OR1F1 OR2AK2 OR2L13 OR2M2 OR2M5 OR7A5 OSMR P2RY14 P2RY6 PABPC4L PACSIN1 PALMD PANX2 PAPSS2 PAQR6 PARD3B PARP10 PARP9 PAWR PAX3 PDE2A PDGFRB PDK4 PDPN PECAM1 PHF24 PHF7 PHKG1 PIK3CG PIK3R5 PIP5KL1 PKD2L1 PLA1A PLAAT4 PLAC8 PLCD4 PLCE1 PLCXD3 PLEKHA4 PLEKHF1 PNOC PODN POLR3B PON3 POU5F1 PPP1R14A PPP1R15A PPP1R16B PPP1R1B PPP1R3C PPP1R9B PRDM5 PRDM8 PRELP PRRX2 PRTG PSD2 PSD4 PTAFR PTAR1 PTGER1 PTPN6 PTPN7 PTPRN2 PWWP2B PYCARD PYGL RAB27B RAB32 RAB3C RAMP3 RASD2 RASGRP2 RASSF4 RBFOX3 RBM46 RBM47 RBMS2 RELL1 RELN REM1 RESP18 RGS14 RGS7BP RHOD RHOH RNASE2 RPH3A RREB1 RSPO4 RTKN2 RTN4IP1 RUNX1 RWDD1 RXRG S100A11 S100A14 S1PR5 SACK1E SAMD9L SAMHD1 SCG2 SCN7A SCRT1 SERPINA1 SERPING1 SERPINH1 SEZ6 SGCA SH3RF1 SH3RF2 SIN3A SLA SLAMF7 SLAMF8 SLC10A6 SLC13A4 SLC14A1 SLC1A3 SLC1A7 SLC29A4 SLC2A13 SLC2A3 SLC32A1 SLC45A2 SLC5A7 SLC67A1 SLC6A17 SLC6A6 SLC6A7 SLC7A7 SLC9A9 SLCO1A2 SLCO2A1 SLCO2B1 SLFN11 SLITRK4 SLITRK5 SMAD9 SNX13 SNX20 SOWAHA SOX10 SP140L SPHKAP SPI1 SPP1 SPTBN2 SRRM4 ST14 ST6GAL1 STAB1 STAC STMN2 STMN3 STON2 SULT1C4 SULT4A1 SUSD3 SUZ12 SVIL SYK SYNDIG1L SYNPR SYT10 SYT13 SYT2 SYT4 TACR1 TAGLN2 TAL1 TASL TBX6 TBXAS1 TES TGFBR2 TIMP1 TLR5 TM4SF1 TMEM176A TMEM176B TMEM26 TMEM59L TMEM98 TMIGD2 TMOD2 TMPRSS3 TMPRSS5 TNF TNFAIP8 TNFRSF10D TNFRSF13C TNFRSF1A TOGARAM2 TOP2A TRAF3IP2 TRAF3IP3 TRIM46 TROAP TRPC3 TSNAXIP1 TTR TUBA1C TUBGCP5 TYRP1 UBXN7 UCP2 UGT8 ULK4 UNC5A VAMP8 VAT1L VGF VSIG4 VSIR VSTM2L VWA3A VWA5B2 WAS WDFY4 WFDC2 WWP1 XIRP1 YPEL2 ZC3HAV1 ZDHHC8 ZNF385B ZNF467 ZNF572 ZNF681 ZNF804A

Column: 41598_2019_38965_MOESM7_ESM.xlsx-Table_overlap_bancos-Unnamed_1
Caption: genomic OCD studies, we performed enrichment analysis using data from published GWAS4,5, exome9 and CNVs**8**  Table S8
Genes (631): AASS AATF ABCA2 ABCC3 ABCC4 ABCC8 ABCG8 ACKR3 ACSL5 ACVRL1 ADCY7 ADH1B AGAP2 AGL AHR ALAS2 ALDH1A2 ALG2 ALOX15B ANGPT2 ANKRD22 ANKRD34A ANKRD66 ANXA1 ANXA2 APLNR APOL1 APOL4 AQP5 ARC ARHGAP15 ARHGAP25 ARHGAP30 ARHGAP36 ARHGDIB ARL4D ASPA ASPHD1 ATF3 ATOH8 ATP10B ATP8B4 AZU1 B2M BCAS1 BCL11A BCL2A1 BEGAIN BEND6 BLNK BMP4 BSN BTBD17 BTG2 BTK C11orf65 C16orf54 C1QB C1orf87 C2CD4B C3 C3AR1 C4B C5AR1 C8G CA10 CA11 CA12 CACNA1I CACNA2D4 CACNG3 CADM2 CADPS2 CALB1 CALB2 CALD1 CALHM5 CAMK2A CAMK2B CAMK2N2 CARTPT CASP4 CASQ2 CBS CCDC190 CCL5 CCR2 CCR5 CD300A CD300LG CD33 CD44 CD53 CD69 CD74 CD96 CDH1 CDH5 CDK18 CDK5R2 CDKL1 CDKN2D CEBPA CELF3 CELF5 CEP55 CFAP65 CFH CFI CH25H CHAT CHI3L1 CHRDL1 CHRM1 CHRM2 CHRM5 CHRNB2 CHST1 CISD1 CLDN19 CLDN4 CLEC5A CLIP2 CLMP CMTM8 CNIH2 CNNM1 CNR1 COBLL1 COL20A1 COL9A2 COX15 CP CPLX1 CPLX2 CPNE6 CR1 CRKL CRLF3 CSF1 CSRNP3 CSTA CTNNA3 CTSC CTXN3 CUX2 CX3CR1 CYBA CYBB CYFIP1 CYP19A1 CYP2E1 CYP39A1 CYP4F12 CYTH4 DACT2 DAPP1 DAW1 DBP DCHS2 DCP1B DCX DDN DENND2D DENND3 DGCR6L DIO2 DKK1 DKK2 DLG2 DLGAP5 DMKN DNAH9 DNAI1 DNMBP DOCK2 DOCK8 DTX3L DUSP1 EBI3 ECHDC3 EDN1 EEF1A2 EFHC1 EHD2 EHHADH ELAVL2 ELAVL4 ELOVL2 ENKUR ENPP6 EPHA5 EPHB1 ERG EXO1 F13A1 FA2H FABP3 FABP4 FAM107A FAM111B FAM20A FCGBP FCGR1A FCGR3A FCGR3B FERMT3 FGD2 FGFR2 FGR FIBCD1 FLI1 FLT4 FOS FOSB FOXD1 FOXO6 FSTL5 FZD2 FZD6 GABRA1 GABRB2 GABRD GABRG2 GAD1 GAD2 GAL3ST4 GBP5 GDF15 GDF5 GFAP GGT5 GIMAP2 GIMAP4 GJA3 GJA5 GLI1 GMPR GNGT1 GPNMB GPR17 GPR179 GPR183 GPR65 GPSM2 GSG1L GTF2I GUCY1B1 H3C2 HACD4 HAMP HAPLN1 HAPLN3 HBA1 HBA2 HBB HBQ1 HCK HCLS1 HCN3 HDC HELZ2 HES1 HFE HIRIP3 HK3 HLA-DOA HLA-DPA1 HLA-DQA1 HLA-DQB1 HLA-DRA HMOX1 HPCA HPS3 HSPA6 HTR6 ICAM1 ICAM5 IDO2 IER2 IFI16 IFNGR1 IGFBP2 IGFBP3 IKZF5 IL13RA1 IL18 IL1R1 IL6R IL7R INA INSRR IQSEC3 IRF5 IRF8 ISG15 ITGAL ITGAM ITGAV ITPKA ITPRIPL1 JAM2 KCNE3 KCNH2 KCNH3 KCNH4 KCNJ4 KCNK6 KCNK7 KCNQ2 KCNQ3 KIAA0040 KIF27 KIF9 KIFC2 KIT KLC3 KLF15 KLF4 KLHL1 KLK10 KNDC1 KNL1 LAP3 LAT2 LCP1 LCP2 LGALS3 LGR6 LHFPL2 LIPA LMAN2L LMO2 LPAR5 LPCAT4 LRRC55 LTB LY86 LY9 LY96 LYL1 LYN LYZ MAFB MAOB MAP1LC3C MAP3K9 MAP9 MAPK15 MARCHF11 MARCHF4 MATK MATN3 MCUB MFNG MGAT5B MGP MGST1 MILR1 MINAR1 MKI67 MLANA MLXIPL MN1 MNS1 MOBP MPI MPZL2 MRGPRX3 MS4A6A MUC4 MYL11 MYO1F NAIP NAPB NCF4 NEFL NEURL3 NEXMIF NGEF NIBAN1 NLRC5 NMI NNAT NOS1 NOSTRIN NPAS2 NPAS4 NPL NR4A1 NR4A3 NRARP NRGN NRIP3 NRSN1 NSG1 NTRK2 NTS NUDCD2 NXPH2 OPRL1 OR1F1 OR2AK2 OR2L13 OR2M2 OR2M5 OR7A5 OSMR P2RY14 P2RY6 PABPC4L PACSIN1 PALMD PANX2 PAPSS2 PAQR6 PARD3B PARP10 PARP9 PAWR PAX3 PDE2A PDGFRB PDK4 PDPN PECAM1 PHF7 PHKG1 PIK3CG PIK3R5 PIP5KL1 PKD2L1 PLA1A PLAAT4 PLAC8 PLCD4 PLCE1 PLCXD3 PLEKHA4 PLEKHF1 PNOC PODN POLR3B PON3 POU5F1 PPP1R14A PPP1R15A PPP1R16B PPP1R1B PPP1R3C PPP1R9B PRDM5 PRDM8 PRELP PRRX2 PRTG PSD2 PSD4 PTAFR PTAR1 PTGER1 PTPN6 PTPN7 PTPRN2 PWWP2B PYCARD PYGL RAB27B RAB32 RAB3C RAMP3 RASD2 RASGRP2 RASSF4 RBFOX3 RBM46 RBM47 RBMS2 RELL1 RELN REM1 RESP18 RGS14 RGS7BP RHOD RHOH RNASE2 RPH3A RREB1 RSPO4 RTKN2 RTN4IP1 RUNX1 RWDD1 RXRG S100A11 S100A14 S1PR5 SACK1E SAMD9L SAMHD1 SCG2 SCN7A SCRT1 SERPINA1 SERPING1 SERPINH1 SEZ6 SGCA SH3RF1 SH3RF2 SIN3A SLA SLAMF7 SLAMF8 SLC10A6 SLC13A4 SLC14A1 SLC1A3 SLC1A7 SLC29A4 SLC2A13 SLC2A3 SLC32A1 SLC45A2 SLC5A7 SLC67A1 SLC6A17 SLC6A6 SLC6A7 SLC7A7 SLC9A9 SLCO1A2 SLCO2A1 SLCO2B1 SLFN11 SLITRK4 SLITRK5 SMAD9 SNX13 SNX20 SOWAHA SOX10 SP140L SPHKAP SPI1 SPP1 SPTBN2 SRRM4 ST14 ST6GAL1 STAB1 STAC STMN2 STMN3 STON2 SULT1C4 SULT4A1 SUSD3 SUZ12 SVIL SYK SYNDIG1L SYNPR SYT10 SYT13 SYT2 SYT4 TACR1 TAGLN2 TAL1 TASL TBX6 TBXAS1 TES TGFBR2 TIMP1 TLR5 TM4SF1 TMEM176A TMEM176B TMEM26 TMEM59L TMEM98 TMIGD2 TMOD2 TMPRSS3 TMPRSS5 TNF TNFAIP8 TNFRSF10D TNFRSF13C TNFRSF1A TOGARAM2 TOP2A TRAF3IP2 TRAF3IP3 TRIM46 TROAP TRPC3 TSNAXIP1 TTR TUBA1C TUBGCP5 TYRP1 UBXN7 UCP2 UGT8 ULK4 UNC5A VAMP8 VAT1L VGF VSIG4 VSIR VSTM2L VWA3A VWA5B2 WAS WDFY4 WFDC2 WWP1 XIRP1 YPEL2 ZC3HAV1 ZDHHC8 ZNF385B ZNF467 ZNF572 ZNF681 ZNF804A

Column: 41598_2019_38965_MOESM7_ESM.xlsx-CNV-Ensembl_gene
Caption: genomic OCD studies, we performed enrichment analysis using data from published GWAS4,5, exome9 and CNVs**8**  Table S8
Genes (105): AATF ABCA2 ABCG8 AHR ALG2 ASPHD1 BCL11A BTBD17 C16orf54 C8G CACNA2D4 CADM2 CARTPT CASP4 CD300A CD96 CHRM5 CISD1 CLDN4 CLIP2 CMTM8 CNNM1 COX15 CRKL CRLF3 CTNNA3 CYFIP1 CYP19A1 CYP2E1 DCP1B DGCR6L DNMBP DOCK8 EXO1 FGFR2 FSTL5 FZD6 GIMAP2 GIMAP4 GJA3 GNGT1 GPSM2 GTF2I HIRIP3 IKZF5 IL1R1 ITGAV ITPRIPL1 KCNH2 KNDC1 LAP3 LAT2 LMAN2L LPCAT4 MAP1LC3C MLANA MLXIPL MPI MUC4 NAPB NEURL3 NR4A3 NRARP NTRK2 NUDCD2 OR1F1 OR2AK2 OR2L13 OR2M2 OR2M5 PARD3B PDK4 PHF7 PKD2L1 PON3 PWWP2B RTN4IP1 SIN3A SLC10A6 SLC2A13 SLC45A2 SLC5A7 SLC6A6 SLC9A9 SNX13 STAB1 STAC SULT1C4 SUZ12 TBX6 TES TGFBR2 TMEM176A TMEM176B TMOD2 TUBGCP5 TYRP1 UBXN7 ULK4 VAT1L VWA3A ZDHHC8 ZNF467 ZNF572 ZNF681

Column: 41598_2019_38965_MOESM7_ESM.xlsx-CNV-gene_name
Caption: genomic OCD studies, we performed enrichment analysis using data from published GWAS4,5, exome9 and CNVs**8**  Table S8
Genes (106): AATF ABCA2 ABCG8 AHR ALG2 ASPHD1 BCL11A BTBD17 C16orf54 C8G CACNA2D4 CADM2 CARTPT CASP4 CD300A CD96 CHRM5 CISD1 CLDN4 CLIP2 CMTM8 CNNM1 COX15 CRKL CRLF3 CTNNA3 CYFIP1 CYP19A1 CYP2E1 DCP1B DGCR6L DNMBP DOCK8 EXO1 F2 FGFR2 FSTL5 FZD6 GIMAP2 GIMAP4 GJA3 GNGT1 GPSM2 GTF2I HIRIP3 IKZF5 IL1R1 ITGAV ITPRIPL1 KCNH2 KNDC1 LAP3 LAT2 LMAN2L LPCAT4 MAP1LC3C MLANA MLXIPL MPI MUC4 NAPB NEURL3 NR4A3 NRARP NTRK2 NUDCD2 OR1F1 OR2AK2 OR2L13 OR2M2 OR2M5 PARD3B PDK4 PHF7 PKD2L1 PON3 PWWP2B RTN4IP1 SIN3A SLC10A6 SLC2A13 SLC45A2 SLC5A7 SLC6A6 SLC9A9 SNX13 STAB1 STAC SULT1C4 SUZ12 TBX6 TES TGFBR2 TMEM176A TMEM176B TMOD2 TUBGCP5 TYRP1 UBXN7 ULK4 VAT1L VWA3A ZDHHC8 ZNF467 ZNF572 ZNF681

Column: 41598_2019_38965_MOESM7_ESM.xlsx-GWAS-Ensembl_gene
Caption: genomic OCD studies, we performed enrichment analysis using data from published GWAS4,5, exome9 and CNVs**8**  Table S8
Genes (20): AQP5 ARHGAP15 CA11 DBP HLA-DPA1 IDO2 KIT MRGPRX3 PLEKHA4 POLR3B PPP1R15A PPP1R9B RSPO4 RTKN2 RWDD1 SACK1E SGCA SH3RF1 SVIL SYNPR

Column: 41598_2019_38965_MOESM7_ESM.xlsx-GWAS-gene_name
Caption: genomic OCD studies, we performed enrichment analysis using data from published GWAS4,5, exome9 and CNVs**8**  Table S8
Genes (21): AQP5 ARHGAP15 CA11 DBP F2 HLA-DPA1 IDO2 KIT MRGPRX3 PLEKHA4 POLR3B PPP1R15A PPP1R9B RSPO4 RTKN2 RWDD1 SACK1E SGCA SH3RF1 SVIL SYNPR

Column: 41598_2019_38965_MOESM2_ESM.xlsx-Supplementary_Table2_DEGs_CN_cs-Unnamed_1
Caption: with adjusted p ≤ 0.05 resulted in 245 genes (186 ENSEMBL genes) in CN, **3**  Table S3
Genes (630): ABCA1 ABCA2 ABCC3 ABCC4 ABHD17A ABHD8 ABLIM2 ACP3 ACSL5 ADA2 ADAMTS19 ADCY5 ADCY7 ADGRB2 ADGRG5 ADH1B ADISSP ADRA2C AFF3 AGAP1 AGAP2 ALAS2 ALOX15B AMER2 ANGPT2 ANKRD22 ANKRD34A ANKRD63 ANO3 ANO6 ANXA2 ANXA5 APLNR APOL1 APOL4 ARC ARHGAP15 ARHGAP25 ARHGAP30 ARHGAP33 ARHGDIB ARL17B ARL4D ASAH2B ASAP3 ASIC1 ASPA ASPHD1 ASRGL1 ATP10D ATP5F1D ATP8B4 ATRNL1 ATXN1 B2M BAHCC1 BCAS1 BCL11A BCL2A1 BEGAIN BEND6 BGN BHMT2 BLNK BNC2 BRSK1 BRSK2 BSN BTBD6 BTK BTN3A3 BUD13 C1QB C1orf87 C3 C3AR1 C4B C4orf33 CA10 CA11 CACNA1H CACNA1I CACNG3 CADM2 CALM1 CAMK2A CAMK2B CAMK2N1 CAMKK2 CARD8 CARNS1 CASKIN1 CASP4 CBARP CBX6 CCDC78 CCDC82 CCDC85B CCDC85C CCM2 CCND1 CCR5 CD1D CD300A CD33 CD44 CD53 CD74 CDH1 CDH22 CDK18 CDK5R2 CDKN2D CELF3 CEND1 CEP170B CEP55 CFH CFI CHCHD10 CHI3L1 CHIC1 CHRDL1 CHRM5 CHRNA3 CHST1 CIC CIDEB CKS2 CLIP2 CMKLR1 CMTM3 CNIH2 CNR1 COL20A1 COL4A5 COL9A2 COL9A3 CP CPLX1 CPLX2 CPVL CR1 CREB3L1 CSF1 CSPG5 CSTA CTNNA3 CTSC CTXN1 CXCL14 CXCR4 CYB5R2 CYBA CYBB CYCS CYFIP1 CYP46A1 CYP4B1 CYTH4 CYTIP DAGLA DAPP1 DAW1 DBP DCX DDN DDTL DENND1B DENND2D DENND3 DGKZ DIO2 DLG2 DLG4 DLGAP5 DLX6 DNAH17 DNMBP DOCK2 DOCK8 DOK6 DSC2 DSP DTNA DTX3L DUSP8 DVL1 EBI3 ECHDC3 EEF1A2 EEIG1 EGFLAM EGR1 EHD2 EIF5A2 EPHB1 EPHB6 EPHX1 ETNK2 ETV1 EVI5L EXTL1 F13A1 FA2H FAM111B FAM177B FAM20A FAM222A FANCB FAP FASN FBXL16 FBXL17 FBXL18 FCGBP FCGR1A FCGR3A FCGR3B FCHO1 FERMT3 FGD2 FGF20 FGR FHL5 FIBCD1 FILIP1L FKBP15 FKBP8 FLI1 FLT4 FMNL3 FMO2 FOXO6 FZD2 GAB3 GABRD GAL3ST3 GBP5 GFAP GGT5 GIMAP2 GIMAP4 GJA3 GLP2R GMPR GNAQ GNB1 GNG7 GPC1 GPM6A GPR63 GPR65 GPRIN3 GPSM2 GTSE1 GUCY1A2 GUK1 GYG2 H3C2 H3C3 HACD4 HAGHL HAMP HAP1 HAPLN1 HBA1 HBA2 HCK HCLS1 HCN2 HES5 HEY2 HFE HK3 HLA-DOA HLA-DPA1 HLA-DQA1 HLA-DQB1 HLA-DRA HMGA1 HMOX1 HPCA HRAS HS6ST3 HSPBP1 HTR6 ICAM1 ICAM5 IFI16 IFNGR1 IGFBP2 IGFBP3 IGFBPL1 IGFN1 IL13RA1 IL16 IL18 IL1R1 IL3RA IL6R INSM2 INSYN1 IQGAP3 IQSEC1 IRF4 IRF5 ITGA10 ITGA6 ITGAL ITGAM ITPKA JPH3 KCNAB1 KCNAB2 KCNE3 KCNH2 KCNH3 KCNH4 KCNH8 KCNJ4 KCNK6 KCNN1 KCNQ2 KCNQ3 KCTD17 KIAA0040 KIF20A KIF26B KIFC2 KLF16 KNDC1 KNL1 LAMA2 LAP3 LAT2 LCP1 LCP2 LGALS3 LHFPL2 LINGO3 LMTK1 LOXL3 LPAR1 LPAR6 LRRC4B LRRC73 LRRK1 LRRN1 LY86 LY96 LYN LYNX1 LYZ LZTS1 LZTS2 MAFB MAOB MAP3K10 MAPK8IP1 MARCKSL1 MAST3 MATK MCUB MFNG MGAT5B MGP MGST1 MIB1 MID1IP1 MILR1 MINAR1 MKI67 MLXIPL MMP17 MN1 MOBP MPZL2 MS4A4E MS4A6A MUC19 MYH7B MYO1F MYOF MZT1 NACAD NACC1 NAGA NAIP NBPF14 NBPF8 NCF4 NCS1 NDUFAF4 NDUFB9 NDUFS7 NECAB2 NEK2 NEK6 NEURL1 NEUROG2 NGEF NIBAN1 NLRC4 NLRC5 NMI NOSTRIN NPAS4 NPIPA5 NPL NRARP NRGN NTHL1 NUDT1 NUSAP1 OLFML2B OLIG1 OR2D2 OR6A2 OR7A5 OSMR OTOF P2RY6 P2RY8 PABPC1L PACS2 PACSIN1 PAK4 PALD1 PALM PANX2 PAPSS2 PAQR6 PARP9 PCSK1 PCSK1N PDE10A PDE2A PDE8A PDPN PDZD4 PECAM1 PHKG1 PIK3CD PIK3CG PIK3R5 PITPNM3 PKHD1L1 PLA1A PLAAT4 PLAC8 PLCE1 PLCH2 PLEKHA4 PLEKHG3 PODN PON3 PPP1R14A PPP1R16B PPP1R1A PPP1R1B PPP1R3C PPP1R9B PPP2R2C PRELP PRKCB PROX1 PRR7 PSD4 PSORS1C1 PTAFR PTF1A PTPN6 PTPN7 PWWP2B PXDN PYCARD PYGL PYGM RAMP3 RAP2C RASD2 RASGRP2 RBFOX3 RBM47 RELL1 RFK RFTN1 RGS14 RGS7BP RGS9 RHOQ RIPK1 RNASE2 RNF157 RPH3AL RREB1 RTKN2 RTP1 RUNDC3A RUNX1 RWDD1 S100A11 S1PR5 SAMD1 SAMD9L SAMHD1 SCPEP1 SCRT1 SELENOW SEMA4D SEMA6B SERPINA1 SERPING1 SGSM2 SGTB SH3GLB2 SH3RF1 SHANK3 SLA SLAMF8 SLC1A2 SLC22A15 SLC24A4 SLC25A22 SLC25A23 SLC33A2 SLC38A11 SLC4A3 SLC7A7 SLC9A9 SLCO1A2 SLCO2A1 SLCO2B1 SLFN11 SMCO4 SMIM45 SNX20 SNX22 SOHLH1 SOWAHA SOX10 SP140L SPEG SPI1 SPP1 SPTBN2 SRCIN1 SRPX2 SSBP4 ST14 ST3GAL1 ST3GAL4 ST6GAL1 STAB1 STEAP3 STMN3 STX1B STXBP6 SVIL SYK SYNDIG1L SYNJ2 SYNM TAGLN2 TAL1 TASL TBC1D1 TBXAS1 TES TGFBR2 TIMP1 TLE5 TLR5 TM4SF1 TMCC2 TMEM158 TMEM176A TMEM176B TMEM235 TMEM238L TMEM250 TMEM8B TMEM98 TMOD2 TMPRSS3 TMPRSS5 TMT1B TNF TNFAIP8 TNFRSF10D TNFRSF1A TNFSF14 TNK2 TOP2A TRAF3IP2 TRAF3IP3 TRIL TRIM38 TRPV6 TSHZ2 TTYH3 TUBA1C TULP4 TUNAR UBL3 UBTD2 UCP2 UGT8 UNC13C UROS VAMP8 VAV2 VOPP1 VSIG4 VSIR VSTM2L VWA5B2 WAS WDFY4 WDR13 WFDC2 WNK2 WSB2 ZBTB18 ZC3HAV1 ZDHHC8 ZNF385B ZNF467 ZSWIM9

Column: 41598_2019_38965_MOESM2_ESM.xlsx-Supplementary_Table2_DEGs_CN_cs-Unnamed_2
Caption: with adjusted p ≤ 0.05 resulted in 245 genes (186 ENSEMBL genes) in CN, **3**  Table S3
Genes (638): ABCA1 ABCA2 ABCC3 ABCC4 ABHD17A ABHD8 ABLIM2 ACP3 ACSL5 ADA2 ADAMTS19 ADCY5 ADCY7 ADGRB2 ADGRG5 ADH1B ADISSP ADRA2C AFF3 AGAP1 AGAP2 ALAS2 ALOX15B AMER2 ANGPT2 ANKRD22 ANKRD34A ANKRD63 ANO3 ANO6 ANXA2 ANXA5 APLNR APOL1 APOL4 ARC ARHGAP15 ARHGAP25 ARHGAP30 ARHGAP33 ARHGDIB ARL17B ARL4D ASAH2B ASAP3 ASIC1 ASPA ASPHD1 ASRGL1 ATP10D ATP5F1D ATP8B4 ATRNL1 ATXN1 B2M BAHCC1 BCAS1 BCL11A BCL2A1 BEGAIN BEND6 BGN BHMT2 BLNK BNC2 BRSK1 BRSK2 BSN BTBD6 BTK BTN3A3 BUD13 C1QB C1orf87 C3 C3AR1 C4B C4orf33 CA10 CA11 CACNA1H CACNA1I CACNG3 CADM2 CALM1 CAMK2A CAMK2B CAMK2N1 CAMKK2 CARD8 CARNS1 CASKIN1 CASP4 CBARP CBX6 CCDC78 CCDC82 CCDC85B CCDC85C CCM2 CCN3 CCND1 CCR5 CD1D CD300A CD33 CD44 CD53 CD74 CDH1 CDH22 CDK18 CDK5R2 CDKN2D CELF3 CEND1 CEP170B CEP55 CFH CFI CHCHD10 CHI3L1 CHIC1 CHRDL1 CHRM5 CHRNA3 CHST1 CIC CIDEB CKS2 CLIP2 CMKLR1 CMTM3 CNIH2 CNR1 COL20A1 COL4A5 COL9A2 COL9A3 CP CPLX1 CPLX2 CPVL CR1 CREB3L1 CSF1 CSPG5 CSTA CTNNA3 CTSC CTXN1 CXCL14 CXCR4 CYB5R2 CYBA CYBB CYCS CYFIP1 CYP46A1 CYP4B1 CYTH4 CYTIP DAGLA DAPP1 DAW1 DBP DCX DDN DDTL DENND1B DENND2D DENND3 DGKZ DIO2 DLG2 DLG4 DLGAP5 DLX6 DNAH17 DNMBP DOCK2 DOCK8 DOK6 DSC2 DSP DTNA DTX3L DUSP8 DVL1 EBI3 ECHDC3 EEF1A2 EEIG1 EGFLAM EGR1 EHD2 EIF5A2 EPHB1 EPHB6 EPHX1 ETNK2 ETV1 EVI5L EXTL1 F13A1 FA2H FAM111B FAM177B FAM20A FAM222A FAM237A FANCB FAP FASN FBXL16 FBXL17 FBXL18 FCGBP FCGR1A FCGR3A FCGR3B FCHO1 FERMT3 FGD2 FGF20 FGR FHL5 FIBCD1 FILIP1L FKBP15 FKBP8 FLI1 FLT4 FMNL3 FMO2 FOXO6 FZD2 GAB3 GABRD GAL3ST3 GBP5 GFAP GGT5 GIMAP2 GIMAP4 GJA3 GLP2R GMPR GNAQ GNB1 GNG7 GPC1 GPM6A GPR63 GPR65 GPRIN3 GPSM2 GTSE1 GUCY1A2 GUK1 GYG2 HACD4 HAGHL HAMP HAP1 HAPLN1 HBA1 HBA2 HCK HCLS1 HCN2 HES5 HEY2 HFE HK3 HLA-DOA HLA-DPA1 HLA-DQA1 HLA-DQB1 HLA-DRA HMGA1 HMOX1 HPCA HRAS HS6ST3 HSPBP1 HTR6 ICAM1 ICAM5 IFI16 IFNGR1 IGFBP2 IGFBP3 IGFBPL1 IGFN1 IL13RA1 IL16 IL18 IL1R1 IL3RA IL6R INSM2 INSYN1 IQGAP3 IQSEC1 IRF4 IRF5 ITGA10 ITGA6 ITGAL ITGAM ITPKA JPH3 KCNAB1 KCNAB2 KCNE3 KCNH2 KCNH3 KCNH4 KCNH8 KCNJ4 KCNK6 KCNN1 KCNQ2 KCNQ3 KCTD17 KIAA0040 KIF20A KIF26B KIFC2 KLF16 KNDC1 KNL1 LAMA2 LAP3 LAT2 LCP1 LCP2 LGALS3 LHFPL2 LINGO3 LMTK1 LOXL3 LPAR1 LPAR6 LRRC4B LRRC73 LRRK1 LRRN1 LY86 LY96 LYN LYNX1 LYZ LZTS1 LZTS2 MAFB MAOB MAP3K10 MAPK8IP1 MARCHF4 MARCKSL1 MAST3 MATK MCUB MFNG MGAT5B MGP MGST1 MIB1 MID1IP1 MILR1 MINAR1 MISP3 MKI67 MLXIPL MMP17 MN1 MOBP MPZL2 MS4A4E MS4A6A MUC19 MYH7B MYO1F MYOF MZT1 NACAD NACC1 NAGA NAIP NBPF19 NBPF20 NBPF26 NCF4 NCS1 NDUFAF4 NDUFB9 NDUFS7 NECAB2 NEK2 NEK6 NEURL1 NEUROG2 NGEF NIBAN1 NLRC4 NLRC5 NMI NOSTRIN NPAS4 NPIPA5 NPL NRARP NRGN NTHL1 NUDT1 NUSAP1 OLFML2B OLIG1 OR2D2 OR6A2 OR7A5 OSMR OTOF P2RY6 P2RY8 PABPC1L PACS2 PACSIN1 PAK4 PALD1 PALM PALS2 PANX2 PAPSS2 PAQR6 PARP9 PCSK1 PCSK1N PDE10A PDE2A PDE8A PDPN PDZD4 PECAM1 PHKG1 PIK3CD PIK3CG PIK3R5 PITPNM3 PKHD1L1 PLA1A PLAAT4 PLAC8 PLCE1 PLCH2 PLEKHA4 PLEKHG3 PLPPR3 PODN PON3 PPP1R14A PPP1R16B PPP1R1A PPP1R1B PPP1R3C PPP1R9B PPP2R2C PRELP PRKCB PROX1 PRR36 PRR7 PSD4 PSORS1C1 PTAFR PTF1A PTPN6 PTPN7 PWWP2B PXDN PYCARD PYGL PYGM RAMP3 RAP2C RASD2 RASGRP2 RBFOX3 RBM47 RELL1 RFK RFTN1 RGS14 RGS7BP RGS9 RHOQ RIPK1 RNASE2 RNF157 RPH3AL RREB1 RTKN2 RTP1 RUNDC3A RUNX1 RWDD1 S100A11 S1PR5 SAMD1 SAMD9L SAMHD1 SCPEP1 SCRT1 SELENOW SEMA4D SEMA6B SERPINA1 SERPING1 SGSM2 SGTB SH3GLB2 SH3RF1 SHANK3 SLA SLAMF8 SLC1A2 SLC22A15 SLC24A4 SLC25A22 SLC25A23 SLC33A2 SLC38A11 SLC4A3 SLC7A7 SLC9A9 SLCO1A2 SLCO2A1 SLCO2B1 SLFN11 SMCO4 SMIM10L2A SMIM45 SNX20 SNX22 SOHLH1 SOWAHA SOX10 SP140L SPEG SPI1 SPP1 SPTBN2 SRCIN1 SRPX2 SSBP4 ST14 ST3GAL1 ST3GAL4 ST6GAL1 STAB1 STEAP3 STMN3 STX1B STXBP6 SVIL SYK SYNDIG1L SYNJ2 SYNM TAGLN2 TAL1 TASL TBC1D1 TBXAS1 TES TGFBR2 TIMP1 TLE5 TLR5 TM4SF1 TMCC2 TMEM158 TMEM176A TMEM176B TMEM235 TMEM238L TMEM250 TMEM271 TMEM8B TMEM98 TMOD2 TMPRSS3 TMPRSS5 TMT1B TNF TNFAIP8 TNFRSF10D TNFRSF1A TNFSF14 TNK2 TOP2A TRAF3IP2 TRAF3IP3 TRIL TRIM38 TRPV6 TSHZ2 TTYH3 TUBA1C TULP4 TUNAR UBL3 UBTD2 UCP2 UGT8 UNC13C UROS VAMP8 VAV2 VOPP1 VSIG4 VSIR VSTM2L VWA5B2 WAS WDFY4 WDR13 WFDC2 WNK2 WSB2 ZBTB18 ZC3HAV1 ZDHHC8 ZNF385B ZNF467 ZSWIM9

Column: 41598_2019_38965_MOESM6_ESM.xlsx-Supplementary_Table_7-Unnamed_1
Caption: Fig. 1 were concordant in differential expression levels according to log2FC (OCD/CON) (Supplementary Table **7**)  Table S7
Genes (68): ABCC3 ALAS2 ANGPT2 ARC ARL4D BCAS1 BCL11A CACNA1H CCDC78 CCDC85B CDKN2D CEP170B CHCHD10 CHRDL1 CHRM5 CHRNA3 CPLX1 CPLX2 DDN DDTL DIO2 DOK6 EGR1 EIF5A2 ETV1 FBXL16 FLT4 FMO2 GFAP HAPLN1 HBA1 HBA2 HBB HLA-DQA1 HLA-DQB1 HLA-DRA HMGA1 HPCA HS6ST3 ICAM5 IGFBP3 KCNH2 KCNJ4 KLF16 LINGO3 LZTS1 MARCHF4 MINAR1 NECAB2 NGEF NPAS4 NPIPA5 NRARP NRGN PCSK1N PLPPR3 PPP1R1A PPP1R1B PPP1R3C RGS14 SGTB SLC25A22 SLCO2A1 SMIM10L2A STAB1 STXBP6 TMPRSS5 UNC13C

Column: 41598_2019_38965_MOESM6_ESM.xlsx-Supplementary_Table_7-Unnamed_2
Caption: Fig. 1 were concordant in differential expression levels according to log2FC (OCD/CON) (Supplementary Table **7**)  Table S7
Genes (65): ABCC3 ALAS2 ANGPT2 ARC ARL4D BCAS1 BCL11A CACNA1H CCDC78 CCDC85B CDKN2D CEP170B CHCHD10 CHRDL1 CHRM5 CHRNA3 CPLX1 CPLX2 DDN DDTL DIO2 DOK6 EGR1 EIF5A2 ETV1 FBXL16 FLT4 FMO2 GFAP HAPLN1 HBA1 HBA2 HBB HLA-DQA1 HLA-DQB1 HLA-DRA HMGA1 HPCA HS6ST3 ICAM5 IGFBP3 KCNH2 KCNJ4 KLF16 LINGO3 LZTS1 MINAR1 NECAB2 NGEF NPAS4 NPIPA5 NRARP NRGN PCSK1N PPP1R1A PPP1R1B PPP1R3C RGS14 SGTB SLC25A22 SLCO2A1 STAB1 STXBP6 TMPRSS5 UNC13C
